Gene lists read by software from the paper's tables and supplementary files (Rummagene). Names were converted to human gene symbols, whatever the organism studied; row order is not kept.

Genes (2352): A4GALT, AAMDC, AARSD1, ABCA3, ABCA5, ABCA6, ABCA7, ABCB4, ABCB5, ABCB6, ABCC5, ABCE1, ABCG1, ABCG2, ABHD14A, ABHD14A-ACY1, ABHD16B, ABHD4, ABI3, ABLIM3, ABRAXAS1, ABTB1, ABTB2, ACAD11, ACAT2, ACE, ACOD1, ACOT4, ACOT7, ACP3, ACP6, ACSM5, ACTA2, ACTR3B, ACTRT3, ACVR2A, ACVR2B, ADAM12, ADAMTS14, ADAMTS15, ADARB1, ADAT3, ADGRA2, ADGRE1, ADGRG6, ADGRL1, ADIPOQ, ADM, ADORA2A, ADORA2B, ADORA3, ADPRM, ADRB2, ADTRP, AFAP1, AFDN, AFF2, AFF3, AFG1L, AGMAT, AGPAT4, AGTRAP, AHCY, AHNAK2, AK1, AK4, AKAP12, AKAP3, AKAP5, AKAP6, AKAP7, AKR1B1, AKR1C1, AKR1C2, AKT3, ALDH1A1, ALDH1A2, ALDH1B1, ALDH1L2, ALDH3B2, ALDH4A1, ALDH7A1, ALDOC, ALK, ALKBH7, ALOX15B, ALOX5, ALOX5AP, ALPK3, AMACR, AMER1, AMER3, AMN1, AMPD3, AMT, AMY2B, AMZ1, ANAPC10, ANAPC15, ANG, ANGPTL6, ANK2, ANKH, ANKMY1, ANKRD22, ANKRD33B, ANKRD44, ANKRD50, ANLN, ANPEP, ANXA6, AOC1, AOPEP, AP1AR, AP1S2, AP2A2, AP3S2, APBB1IP, APBB2, APBB3, APEX1, APOBEC3A, APOBEC3B, APOBEC3F, APOBEC3G, APOL1, APOL2, APOL3, APOL4, APOL6, APPL2, AQP3, AR, ARAP3, AREG, ARFGEF3, ARG2, ARHGAP11A, ARHGAP20, ARHGAP23, ARHGAP26, ARHGEF3, ARID3B, ARL15, ARL17B, ARL5A, ARL5B, ARMC9, ARMCX1, ARMCX2, ARPC4-TTLL3, ARRDC4, ARSK, ARV1, ASB3, ASCL2, ASF1B, ASGR2, ASIC1, ASPHD2, ASRGL1, ATAD2, ATAD3C, ATAD5, ATF3, ATF4, ATF5, ATG16L2, ATG3, ATG4C, ATP10A, ATP13A2, ATP2A3, ATP2B4, ATP6V0D2, ATP8A1, ATP9A, ATXN1, ATXN7, AUH, AXL, B3GALT4, B3GLCT, B3GNT7, B3GNT8, B3GNT9, B4GALT5, BAHCC1, BAK1, BAMBI, BATF, BATF2, BAZ1A, BBC3, BBS12, BCAR1, BCAR3, BCL11A, BCL2, BCL2L11, BCL2L15, BCL6, BCL7A, BEX3, BICC1, BIRC5, BIVM-ERCC5, BLM, BLOC1S4, BLOC1S5, BLOC1S6, BMF, BMI1, BMP2, BMP6, BNC2, BORA, BORCS5, BPGM, BRCA1, BRCA2, BRI3BP, BTD, BTG1, BTN2A2, BTN3A1, BTN3A3, BUB1, BUB1B, C12orf76, C15orf62, C17orf58, C18orf32, C18orf54, C19orf12, C1QB, C1QTNF1, C1R, C1RL, C1S, C1orf115, C1orf198, C1orf21, C1orf74, C21orf91, C3orf18, C3orf38, C4orf46, C5, C5AR1, C5AR2, C5orf15, C9orf40, CA11, CA12, CA13, CA2, CACFD1, CACNA2D3, CACNB3, CADM1, CALCOCO2, CALHM6, CALN1, CAMK1D, CAMK2D, CAPN5, CARD11, CARD14, CARD16, CARD9, CARMIL1, CARMIL3, CARS1, CASK, CASP1, CASP4, CASP7, CASP8, CASTOR1, CASZ1, CAV2, CAVIN1, CAVIN3, CBFA2T3, CBR1, CBR3, CBS, CBX1, CBX5, CBX7, CBX8, CCDC127, CCDC149, CCDC152, CCDC30, CCDC50, CCDC61, CCDC66, CCDC82, CCDC88B, CCDC88C, CCL13, CCL15, CCL18, CCL2, CCL20, CCL22, CCL23, CCL24, CCL28, CCL3, CCL3L1, CCL3L3, CCL4, CCL4L1, CCL4L2, CCL8, CCM2L, CCNA2, CCNB1, CCNB1IP1, CCNB2, CCND1, CCNE1, CCNE2, CCNF, CCNJ, CCRL2, CCZ1B, CD101, CD14, CD163, CD163L1, CD180, CD1A, CD1B, CD1C, CD1D, CD1E, CD200R1, CD209, CD274, CD28, CD300E, CD300LB, CD300LG, CD302, CD33, CD38, CD40, CD58, CD72, CD80, CD82, CD83, CD93, CDA, CDC20, CDC42BPA, CDC42EP1, CDC42EP2, CDC42EP3, CDC42EP4, CDC42SE2, CDC6, CDC7, CDCA2, CDCA5, CDCA7L, CDCA8, CDK1, CDK14, CDK2, CDK3, CDKN1A, CDKN2B, CDKN2C, CDKN2D, CDKN3, CDR2, CDR2L, CDS1, CDT1, CDYL2, CEACAM3, CEBPD, CEBPE, CELF6, CELSR1, CELSR2, CEMIP2, CENPE, CENPF, CENPH, CENPL, CENPM, CENPQ, CENPU, CEP112, CEP126, CEP128, CEP19, CEP55, CERK, CERS4, CES1, CES3, CFAP263, CFAP44, CFAP61, CFH, CFP, CGAS, CHAF1A, CHAF1B, CHCHD10, CHCHD5, CHCHD7, CHD3, CHDH, CHEK1, CHI3L2, CHIC1, CHID1, CHML, CHN2, CHP2, CHRM3, CHST13, CHST2, CHST7, CHTF18, CIBAR1, CIDEB, CIITA, CIP2A, CISH, CIT, CKAP2, CKAP4, CKB, CKS1B, CKS2, CLCF1, CLCN4, CLDN1, CLDN7, CLEC10A, CLEC12B, CLEC19A, CLEC1A, CLEC2B, CLEC4A, CLEC4G, CLEC5A, CLHC1, CLIC2, CLSPN, CLTCL1, CLYBL, CMBL, CMPK2, CMTM4, CMTM8, CNNM4, CNRIP1, CNTLN, COBL, COL23A1, COL24A1, COL5A3, COLEC12, COLGALT2, COLQ, COMMD3-BMI1, COQ10A, COQ8A, COX19, CP, CPAMD8, CPED1, CR1, CRACR2A, CREB3L4, CREB5, CREBRF, CRIPT, CRISPLD2, CSF2RB, CSGALNACT1, CSPG4, CSRNP2, CST7, CSTA, CTCFL, CTNNAL1, CTPS1, CTSC, CTSF, CTSO, CTTNBP2, CXCL1, CXCL10, CXCL11, CXCL13, CXCL2, CXCL3, CXCL5, CXCL6, CXCL8, CXCL9, CXCR4, CXCR5, CXorf38, CYB561A3, CYBB, CYBRD1, CYGB, CYP1B1, CYP27A1, CYP27B1, CYP2B6, CYP2S1, CYP2U1, CYSLTR2, CYTIP, CYTL1, DAB2, DAND5, DAP, DAPP1, DBF4B, DCAF6, DCANP1, DCBLD2, DCHS1, DCK, DCUN1D3, DDHD1, DDI2, DDIAS, DDIT3, DDIT4, DDO, DDR1, DDX10, DDX11, DDX21, DDX60, DECR1, DECR2, DENND10, DENND11, DENND1B, DENND2B, DENND3, DENND5B, DEPP1, DEPTOR, DEXI, DGKG, DGKI, DHCR7, DHFR, DHRS11, DHRS9, DHX58, DIMT1, DIP2C, DIPK1A, DIPK2A, DIRAS2, DISC1, DIXDC1, DKK2, DLGAP3, DLL1, DMAC2L, DMWD, DNAJB5, DNAJC9, DNASE2B, DNER, DNPEP, DONSON, DOP1A, DORIP1, DPM3, DPP4, DRAM1, DSC1, DSEL, DSN1, DTL, DTNA, DTNB, DTWD1, DTX1, DTX3L, DTYMK, DUSP4, DUSP5, DUT, DVL1, DYNC2I2, DYNLT1, DYSF, E2F1, E2F2, E2F8, EBF1, EBLN2, EBPL, ECE1, ECHDC3, EDEM1, EDNRB, EEF1AKMT3, EEF2KMT, EEPD1, EFNA5, EFR3B, EGR2, EHD1, EHF, EID3, EIF1B, EIF3C, EIF4EBP3, ELAPOR2, EMB, EMP3, ENC1, ENDOD1, ENKD1, ENO2, ENPP2, ENPP4, ENTPD1, EPAS1, EPB41L1, EPB41L2, EPB41L4A, EPHB2, EPHB6, EPN2, EPOP, EPOR, EPPIN, EPS8L1, EPSTI1, ERAP2, ERN1, ERVV-1, ESCO2, ESPL1, ETFRF1, ETS2, ETV3L, EVC, EVL, EXD3, EXO1, EXTL2, F13A1, F2RL2, F2RL3, FAAP24, FABP3, FABP4, FADS2, FAM107B, FAM110A, FAM111A, FAM111B, FAM117A, FAM117B, FAM120C, FAM124A, FAM133B, FAM13A, FAM161B, FAM174B, FAM20A, FAM241A, FANCC, FANCD2, FANCE, FANCG, FANCI, FARP1, FARP2, FAS, FAT3, FAXDC2, FBF1, FBLIM1, FBLN5, FBN1, FBN2, FBP1, FBXL13, FBXL15, FBXO27, FBXO30, FBXO32, FBXO48, FBXO5, FBXO6, FBXW8, FCAMR, FCAR, FCER2, FCGR1A, FCGR2B, FCGR3B, FCHO1, FCMR, FCN1, FCRL6, FCRLB, FEM1C, FEN1, FER, FEZ1, FEZF2, FFAR4, FGD2, FGD5, FGF13, FGF5, FGFR2, FGL2, FHIT, FIGNL1, FILIP1, FIRRM, FJX1, FKBP1A, FLRT2, FLT1, FLT3LG, FLYWCH2, FN1, FNBP1L, FNTB, FOLR3, FOXL2NB, FOXM1, FOXN2, FOXO4, FPR1, FPR2, FRAT1, FRMD3, FRMD4A, FRRS1, FSCN1, FSD1L, FSD2, FUCA1, FUZ, FXYD6, FYB1, FZD3, G0S2, GAD1, GADD45A, GADD45B, GADD45G, GAL3ST4, GALM, GALNT12, GAMT, GAPT, GAR1, GAS2L3, GASK1A, GATM, GBP1, GBP2, GBP3, GBP4, GBP5, GCAT, GCH1, GCHFR, GCLM, GCNT1, GCOM1, GCSAM, GCSH, GDF15, GDPD1, GDPD5, GFOD1, GFPT2, GFRA2, GGT5, GGTA1, GIMAP1, GIMAP1-GIMAP5, GIMAP4, GIMAP5, GIMAP6, GIMAP7, GIMAP8, GINS1, GINS2, GINS4, GIPC3, GJB2, GK, GLB1L, GLCCI1, GLIPR1, GLIS3, GLMN, GLS, GLT1D1, GLYCTK, GMCL2, GMFB, GMNN, GMPR, GNG12, GNG2, GNGT2, GOLGA6C, GOLGA6L10, GOLGA7B, GOLGA8G, GOLGA8H, GOLGA8N, GOLGA8O, GOLM1, GOLPH3L, GPALPP1, GPBAR1, GPC1, GPHRA, GPHRB, GPLD1, GPR146, GPR153, GPR162, GPR183, GPR34, GPR35, GPR37L1, GPR78, GPR82, GPR84, GPRIN1, GPSM2, GPT2, GRAMD1A, GRAMD1B, GRAMD2B, GRAMD4, GRAP, GRB10, GRIN3A, GRK5, GSDMA, GSDMC, GSDMD, GSG1, GSTK1, GSTM2, GSTM3, GSTT1, GTF2H2, GTF2H2C, GTF2H2C_2, GTF2IRD2B, GTPBP1, GTPBP4, GTSE1, GYPC, H1-2, H2AC18, H2AC19, H2AX, H2AZ1, H2BC18, H2BC21, HACD1, HACL2, HASPIN, HAUS7, HAUS8, HBEGF, HCAR1, HCAR2, HCAR3, HDX, HELB, HELZ2, HEMK2, HERC5, HERPUD1, HES1, HES2, HESX1, HEXD, HEY1, HFE, HGF, HGSNAT, HHAT, HILPDA, HIP1, HIVEP3, HJURP, HLA-DMB, HLA-DOA, HLA-DPA1, HLA-DQA2, HLA-DQB1, HLA-DQB2, HLA-E, HLA-F, HMGA1, HMGB2, HMGB3, HMMR, HMOX1, HNRNPH2, HOMER1, HOMER2, HPGD, HPGDS, HPSE, HRH1, HRH2, HROB, HS2ST1, HS3ST2, HS3ST3B1, HS6ST1, HSBP1L1, HSD11B1, HSPA1A, HSPA1B, HSPA5, HSPA6, HSPB1, HSPE1, HSPG2, HSPH1, HTR2B, HTR7, HTRA1, HTRA3, HVCN1, HYAL1, HYAL3, HYCC1, HYPK, IAPP, ICAM1, ID1, ID3, IER3, IER5L, IFFO2, IFI35, IFI44L, IFIH1, IFIT1, IFIT2, IFIT3, IFIT5, IFITM1, IFITM2, IFITM3, IFRD1, IFT172, IFT80, IFT88, IGF1, IGF2BP2, IGF2BP3, IGF2R, IGFBP2, IGFBP4, IGFLR1, IGFN1, IGIP, IGSF8, IL10, IL11, IL12RB1, IL15, IL15RA, IL17RB, IL18, IL18BP, IL1A, IL1B, IL1R1, IL1R2, IL1RAP, IL1RN, IL24, IL27RA, IL2RA, IL32, IL3RA, IL4I1, IL6, IL7R, INA, INCENP, INHBA, INO80B, INSIG2, INSM1, IPCEF1, IPO4, IQCK, IQGAP2, IQGAP3, IRAK3, IRF1, IRF7, IRF8, IRS2, ISG15, ISOC1, ITGA1, ITGA11, ITGA3, ITGA4, ITGA7, ITGAE, ITGAL, ITGB3, ITGB7, ITGB8, ITPRIP, ITPRIPL1, ITPRIPL2, JADE2, JAG1, JAK2, JAK3, JMJD7, JMJD7-PLA2G4B, JOSD2, JUP, KALRN, KANK2, KANTR, KARS1, KAT2A, KATNAL1, KBTBD12, KCNA3, KCNC4, KCNE1, KCNE4, KCNJ2, KCNJ5, KCNMA1, KCNMB1, KCNMB4, KCNN3, KCP, KCTD7, KDM1B, KHK, KIAA0040, KIAA1586, KIAA1671, KIF11, KIF15, KIF18B, KIF20A, KIF20B, KIF21B, KIF22, KIF24, KIF2C, KIF3C, KIF4A, KIFC1, KITLG, KLF2, KLF4, KLHDC7B, KLHDC8B, KLHL21, KLHL3, KLK4, KLK7, KMT5C, KNL1, KNTC1, KRABD2, KREMEN1, KSR1, KYAT1, L3HYPDH, LAD1, LAG3, LAGE3, LAMC1, LAP3, LAPTM4B, LAT, LAT2, LDB3, LDHB, LDHD, LDLR, LDLRAD3, LENG9, LFNG, LGALS9C, LGI2, LHFPL5, LIG1, LILRB3, LIMK2, LIMS3, LIN28A, LIN52, LIN7C, LIN9, LINGO1, LMNB1, LMO4, LMTK2, LOC728743, LONRF1, LPAR1, LPAR5, LPAR6, LPL, LRFN3, LRG1, LRP12, LRP3, LRP5, LRP6, LRRC23, LRRC37A, LRRC37A2, LRRC37B, LRRC38, LRRC4, LRRC45, LRRC61, LRRCC1, LRRK2, LSM11, LTA4H, LTB4R, LTB4R2, LTBP2, LXN, LY75, LY75-CD302, LY86, LY9, LYN, LYPD5, LYRM1, LYSMD1, LYSMD2, LZTFL1, MACC1, MACF1, MAD2L1, MAFF, MAGEH1, MAK16, MAML3, MAN1C1, MANEA, MANF, MAOA, MAOB, MAP1A, MAP1LC3A, MAP1LC3B2, MAP2K6, MAP3K6, MAP3K7CL, MAP4K1, MAP4K4, MAP6D1, MAPK12, MARCKS, MARCO, MARS2, MARVELD1, MAST4, MAT2A, MATK, MAX, MB21D2, MBLAC2, MBOAT2, MC1R, MCC, MCEMP1, MCM2, MCM4, MCM5, MCM6, MCM7, MCM8, MCOLN2, MCOLN3, MCTS2, MDGA1, MDH1, MDK, MDP1, ME3, MED13L, MEF2B, MEFV, MEGF6, MELK, MELTF, MERTK, MET, METRNL, METTL1, METTL22, MEX3B, MEX3D, MFSD12, MGST1, MICAL2, MID2, MIIP, MIS18A, MIS18BP1, MIX23, MKI67, MLLT11, MLXIPL, MMACHC, MMD2, MMP1, MMP12, MMP17, MMP2, MMP25, MMP3, MMP8, MMS22L, MN1, MNAT1, MNDA, MOB3B, MORN2, MOV10, MPO, MPP7, MPST, MRC1, MREG, MRGPRF, MRO, MRPL1, MRPL24, MRPL3, MRPL55, MS4A14, MS4A4A, MS4A6A, MSC, MSL1, MSMP, MSR1, MSRB1, MT1A, MT1E, MT1G, MT1H, MT1M, MT2A, MTCL3, MTERF1, MTFR2, MTHFD1, MTHFD2, MTHFD2L, MTHFS, MTSS1, MTSS2, MTUS1, MUC1, MVD, MX1, MXRA8, MYBBP1A, MYBL2, MYC, MYCL, MYD88, MYH11, MYL5, MYO18A, MYO1A, MYO1B, MYO1G, MYOF, MYORG, MZF1, N4BP2L1, NAA15, NAMPT, NASP, NAT14, NAV1, NAV2, NBL1, NBPF11, NBPF15, NBPF20, NBPF9, NCAM1, NCAPD2, NCAPD3, NCAPG, NCAPG2, NCAPH, NCF1, NCR1, NCR3LG1, NCS1, NDC80, NDFIP2, NDP, NDRG2, NDUFAF2, NDUFAF6, NEB, NECTIN1, NECTIN4, NEDD8-MDP1, NEK8, NES, NET1, NEURL3, NFATC2, NFE2L3, NFIA, NFIL3, NHLRC4, NHS, NHSL2, NHSL3, NIBAN2, NICOL1, NID1, NID2, NINJ2, NISCH, NKG7, NLRC5, NLRP12, NME1, NMI, NMRK2, NMT2, NOC3L, NOCT, NOL4L, NOP16, NOS1AP, NOTCH3, NOTCH4, NPDC1, NPEPL1, NPIPA5, NPIPB3, NPIPB5, NPM3, NPR1, NQO1, NQO2, NR1D1, NR2F6, NR4A3, NREP, NRGN, NRIP2, NRP1, NRSN1, NRSN2, NT5C3A, NT5DC1, NT5DC2, NTAQ1, NUAK2, NUB1, NUCB2, NUDCD1, NUDT1, NUDT2, NUDT3, NUDT4B, NUDT7, NUPR1, NUSAP1, NUTM2B, NXNL2, OAS1, OAS2, OASL, OAZ3, OBSCN, OCSTAMP, ODF2L, OGFR, OLFML2B, OLFML3, OLR1, OPN3, OPRL1, OPTN, ORC1, ORC6, OSM, OTOA, OTOF, P2RX1, P2RX7, P2RY1, P2RY11, P2RY13, P3H2, PADI2, PAK1, PALLD, PALM2AKAP2, PANK1, PANK2, PAPSS2, PAQR5, PAQR7, PAQR8, PARD6G, PARM1, PARP10, PARP11, PARP3, PARP9, PARPBP, PASK, PBLD, PCBP4, PCDH11Y, PCDHGA10, PCDHGC3, PCLAF, PCNA, PCNX2, PCSK5, PCSK6, PCYOX1, PDCD1LG2, PDE3B, PDE4B, PDGFB, PDGFC, PDGFRA, PDGFRB, PDIA5, PDP2, PDPN, PDRG1, PDZD7, PEAK1, PEAK3, PEDS1-UBE2V1, PELI2, PET117, PEX1, PEX11A, PF4, PFAS, PFDN4, PFKFB3, PFKP, PFN2, PGA3, PGBD4, PGBD5, PGM2L1, PHACTR1, PHACTR2, PHETA2, PHF19, PHGDH, PHLDA2, PHLDA3, PHLDB1, PHLPP1, PIAS2, PICALM, PID1, PIF1, PIGF, PIGR, PIK3IP1, PILRB, PIM1, PIM2, PKD1L1, PKIB, PKMYT1, PKN3, PLA2G4B, PLAAT3, PLAAT4, PLB1, PLCD3, PLCXD1, PLD4, PLD6, PLEK2, PLEKHA1, PLEKHA7, PLEKHF1, PLEKHG3, PLEKHH3, PLEKHM3, PLEKHO1, PLK1, PLK2, PLK4, PLPP1, PLPP3, PLPP4, PLPPR2, PLPPR3, PLSCR3, PLTP, PLXNA2, PLXNC1, PMEPA1, PMFBP1, PML, PMP22, PNMA6A, PNPLA1, PNPT1, POC1A, POC1B-GALNT4, POC5, PODXL2, POGLUT3, POLA1, POLB, POLE, POLQ, POLR3D, POP5, POU2F2, PPA1, PPAN-P2RY11, PPFIBP1, PPIC, PPIL6, PPM1L, PPP1R13B, PPP1R1A, PPP1R3B, PPP1R7, PPP2R3B, PPTC7, PRAG1, PRC1, PRDX1, PRELP, PRICKLE1, PRIM1, PRKAR2B, PRKCA, PRKCE, PRKCH, PRLR, PRPF19, PRR16, PRR5, PRSS23, PRUNE2, PRXL2B, PSAT1, PSIP1, PSMA2, PSMA4, PSMA5, PSMB10, PSMB8, PSMB9, PSME1, PSME2, PSTPIP2, PTCD1, PTCRA, PTGER2, PTGES, PTGFRN, PTGR1, PTGS1, PTGS2, PTK2, PTK2B, PTMA, PTPRE, PTTG1, PTX3, PUM3, PUS10, PUS7, PVALB, PXMP2, PXN, PYROXD2, QPCT, QPRT, QRSL1, QSOX1, QTRT1, RAB11FIP5, RAB24, RAB27A, RAB30, RAB32, RAB33A, RAB39A, RAB3A, RAB3D, RAB43, RABL2A, RACGAP1, RAD18, RAD51, RAD51AP1, RAD54L, RAI14, RALB, RAPGEF2, RAPGEFL1, RASAL1, RASAL3, RASGRP2, RASSF8, RBCK1, RBFA, RBKS, RBM14-RBM4, RBM43, RBM4B, RBP1, RCC1, RCL1, RCN1, RCSD1, RECK, RECQL4, REEP4, REEP6, RELL2, RET, RETN, RETREG1, RFC3, RFC4, RFX3, RFX5, RGCC, RGPD2, RGPD6, RGS16, RGS2, RGS3, RHBDD1, RHBDD3, RHBDF1, RHBDF2, RHEBL1, RHOBTB1, RHOBTB3, RHOF, RHOH, RHPN1, RIC1, RIGI, RILPL1, RIMBP3, RIMKLB, RIMS3, RINL, RIPOR2, RIPOR3, RLIG1, RMC1, RMDN3, RNASE2, RNASE4, RND3, RNF114, RNF138, RNF144A, RNF144B, RNF149, RNF157, RNF19B, RNF208, RNF213, RNF24, RPA3, RPAP2, RPAP3, RPGRIP1, RPGRIP1L, RPL17, RPL21, RPL22L1, RPL39L, RPS10-NUDT3, RPS6KA2, RPS6KA6, RPS6KL1, RRM1, RRM2, RRS1, RSAD2, RSU1, RTEL1, RTL8B, RTN4RL2, RTP4, RTTN, RUFY4, RUNX2, S100A12, S100A13, S100A8, S100A9, S100B, S1PR1, SACK1B, SAMD14, SAMD4A, SAMD5, SAMD9, SAMD9L, SAPCD2, SAT1, SATB2, SAXO6, SBSPON, SC5D, SCAMP5, SCARB1, SCARF1, SCFD2, SCIMP, SCIN, SCLT1, SCLY, SCMH1, SCN1B, SCO2, SCOC, SCRIB, SCRN1, SDC1, SDC2, SDC3, SDHB, SDS, SEC14L4, SEC14L5, SECTM1, SEL1L3, SELENOM, SELENOP, SELL, SEMA3A, SEMA3C, SEMA4C, SEMA4D, SEMA6B, SEMA7A, SENP8, SERF1B, SERINC2, SERPINA1, SERPINB2, SERPINB7, SERPINE1, SERPINE2, SERPING1, SESN2, SESN3, SFRP4, SFT2D2, SFXN4, SFXN5, SGCB, SGMS2, SGO2, SGPP2, SGSH, SGSM1, SH3BGRL, SH3BP4, SH3PXD2A, SH3PXD2B, SH3RF1, SH3YL1, SHB, SHCBP1, SHMT1, SHPK, SHROOM1, SHROOM4, SIAH2, SIDT2, SIGLEC11, SIGLEC5, SIK1, SIPA1L3, SIX4, SKA1, SKA3, SKI, SLA, SLA2, SLAMF7, SLAMF8, SLC11A1, SLC12A5, SLC12A8, SLC15A2, SLC16A10, SLC17A7, SLC17A9, SLC18B1, SLC1A2, SLC1A3, SLC1A5, SLC20A1, SLC22A23, SLC24A4, SLC25A10, SLC25A22, SLC25A23, SLC25A28, SLC25A30, SLC25A37, SLC25A42, SLC25A43, SLC25A53, SLC26A11, SLC27A3, SLC28A3, SLC2A1, SLC2A11, SLC2A4, SLC30A4, SLC31A2, SLC35E2B, SLC35F2, SLC36A2, SLC37A1, SLC38A2, SLC38A5, SLC39A14, SLC40A1, SLC41A1, SLC43A1, SLC45A3, SLC47A1, SLC48A1, SLC4A11, SLC4A5, SLC60A1, SLC67A2, SLC6A12, SLC6A4, SLC7A1, SLC7A11, SLC7A5, SLC7A8, SLC8A1, SLC9D1, SLF1, SLX4, SMAD3, SMARCD3, SMC2, SMC4, SMCHD1, SMCO4, SMIM11, SMIM5, SMN1, SMN2, SMTN, SMYD3, SMYD5, SNAI3, SNTA1, SNX10, SNX15, SNX20, SNX21, SOCS2, SOCS3, SOCS7, SOD2, SORL1, SOS1, SOX12, SOX13, SP110, SP140, SP140L, SP4, SPACA6, SPAG5, SPARC, SPATA12, SPATA33, SPATC1, SPC25, SPDL1, SPDYE1, SPDYE5, SPDYE6, SPDYE8, SPINDOC, SPINT2, SPN, SPOCD1, SPRED3, SPRY2, SPRY3, SPTBN1, SPTBN2, SPTBN4, SPTLC3, SPTSSA, SREK1IP1, SRGAP1, SRGAP3, SRI, SRM, SRPX, SRPX2, SSBP3, SSTR2, SSX2IP, ST18, ST3GAL3, ST3GAL5, ST6GAL1, ST6GALNAC2, ST8SIA1, STAC3, STAMBPL1, STAT1, STAT2, STAT4, STEAP1, STEAP3, STIL, STIMATE-MUSTN1, STING1, STK26, STK32B, STMN1, STOML1, STOX2, STX11, STX1A, STX1B, STXBP1, SUCNR1, SULF2, SULT1A3, SULT1A4, SUSD5, SV2B, SVIL, SYMPK, SYNE1, SYNE3, SYNGAP1, SYNJ2, SYNJ2BP-COX16, SYT1, SYT6, SYTL3, TACC3, TACSTD2, TAF1A, TAGAP, TAGLN, TAP1, TAP2, TASP1, TATDN3, TBC1D19, TBC1D30, TBC1D31, TBC1D7, TBX3, TCAF2, TCEAL9, TCF19, TCP11L2, TDO2, TDRD6, TDRKH, TEKTIP1, TENT5A, TESC, TESK2, TEX30, TFAP2A, TFB1M, TFEC, TFPI, TGDS, TGFA, TGFB2, TGFBR1, TGIF2, TGM2, THBD, THBS1, THNSL1, THOC1, THRB, TICAM2, TICRR, TIFA, TIFAB, TIGD1, TIPARP, TIPE3, TIPIN, TJP2, TK1, TLCD2, TLCD3A, TLCD5, TLE1, TLL2, TLN2, TLR2, TLR3, TLR5, TLR7, TLR8, TMC7, TMCC2, TMCC3, TMCO6, TMED7, TMED8, TMEM106B, TMEM106C, TMEM109, TMEM119, TMEM121B, TMEM131L, TMEM132A, TMEM135, TMEM140, TMEM144, TMEM158, TMEM160, TMEM161B, TMEM163, TMEM168, TMEM17, TMEM177, TMEM183A, TMEM184A, TMEM212, TMEM216, TMEM220, TMEM223, TMEM229B, TMEM236, TMEM237, TMEM256, TMEM26, TMEM266, TMEM268, TMEM37, TMEM45B, TMEM63C, TMEM71, TMEM91, TMOD1, TMPO, TMSB10, TMTC1, TMTC2, TNF, TNFAIP2, TNFAIP6, TNFAIP8L2-SCNM1, TNFRSF10C, TNFRSF11A, TNFRSF12A, TNFRSF21, TNFRSF9, TNFSF10, TNFSF12-TNFSF13, TNFSF13B, TNFSF14, TNFSF9, TNIK, TNNT1, TNS1, TOM1L1, TONSL, TOP2A, TP53I11, TPBGL, TPSAB1, TPX2, TRADD, TRAF1, TRAF2, TRAF3IP3, TRAF4, TRAF5, TRAFD1, TRAM1, TRAM2, TRANK1, TRAP1, TREM1, TREML1, TREML2, TRIB3, TRIM16, TRIM21, TRIM22, TRIM24, TRIM45, TRIM5, TRIM58, TRIM59, TRIM6, TRIM6-TRIM34, TRIM66, TRIP13, TRMT5, TRMT61A, TRPM8, TRPV4, TSC22D3, TSEN2, TSEN34, TSKU, TSLIG3C, TSPAN13, TSPAN15, TSPAN32, TSPAN33, TSPAN6, TSPAN7, TSPO, TSPYL2, TST, TTC3, TTC9, TTK, TTYH2, TUBA1B, TUBA1C, TUBB, TUBB2B, TUBB3, TUBE1, TULP3, TVP23A, TXLNB, TXN, TYMP, TYMS, TYRO3, UBE2C, UBE2L6, UBE2V1, UBE2Z, UBE4B, UCP2, UHRF1, UNC5B, UNG, UNKL, UPK1B, UPK3BL1, UQCC4, USP13, USP2, USP54, USP6NL, USPL1, VAMP1, VAMP4, VAMP5, VARS1, VCAN, VCPIP1, VCPKMT, VEGFA, VNN1, VNN2, VPS9D1, VRK2, VSIG10, VSIR, VSTM1, VWA5A, VWF, WARS1, WARS2, WBP1, WDCP, WDFY2, WDHD1, WDPCP, WDR35, WDR4, WDR62, WDR76, WDR93, WEE1, WHR1, WLS, WNT7B, WRAP53, XAF1, XKR6, XPNPEP1, XRCC3, XRN1, XXYLT1, XYLT1, YES1, YPEL3, YPEL4, YRDC, ZBP1, ZBTB3, ZBTB41, ZBTB42, ZBTB46, ZC3H12A, ZC3H6, ZC3H8, ZC3HAV1L, ZDHHC14, ZFP1, ZFP28, ZHX1-C8orf76, ZMYM1, ZMYND11, ZMYND15, ZNF114, ZNF124, ZNF20, ZNF219, ZNF222, ZNF225, ZNF254, ZNF267, ZNF273, ZNF276, ZNF311, ZNF333, ZNF33B, ZNF366, ZNF367, ZNF395, ZNF420, ZNF429, ZNF433, ZNF461, ZNF462, ZNF467, ZNF470, ZNF485, ZNF491, ZNF501, ZNF503, ZNF517, ZNF528, ZNF575, ZNF583, ZNF593, ZNF597, ZNF614, ZNF618, ZNF630, ZNF662, ZNF667, ZNF669, ZNF675, ZNF680, ZNF681, ZNF697, ZNF699, ZNF70, ZNF703, ZNF704, ZNF718, ZNF746, ZNF778, ZNF792, ZNF808, ZNF813, ZNF821, ZNF841, ZNF880, ZNF92, ZNFX1, ZNG1B, ZNHIT2, ZNRF1, ZRANB2, ZRSR2, ZSCAN20, ZSWIM4, ZSWIM9, ZWILCH, ZWINT, ZXDA, ZYG11A
Column: 41467_2021_21066_MOESM8_ESM.xlsx-Sheet1-Supplementary_data_4_The_differentially_expressed_genes_of_hMDM_response_to_ligands_for_Figure_2f; 41467_2021_21066_MOESM7_ESM.xlsx-Sheet1-Supplementary_data_3_The_differentially_expressed_genes_of_hMDM_response_to_compunds_for_Figure_2d
Caption: by RNA-seq. Each ligand induced diverse transcriptional responses (Supplementary Fig. 3b and Supplementary Data **4**)  Supplementary Data 4

Paper: PMC7858590
